Paper: PMC6291046
Source: Rummagene, which extracts columns of genes from supplementary tables. Genes are given as human symbols even where the study used another organism, and not in the table's order.

Column: APJCP-19-2839.nxml--Group
Caption: frequency of each enzyme was summarized in Table 1 and the mean values in **Table 2**  Mean of the Scores of the Imunoexpression of the Enzymes CAT, Cu/Zn-SOD and Mn-SOD According to the GroupsG1G2G3G4G5G6G7P
Genes (6): BAG6 C6orf47 CLIC1 GPANK1 MSH5 PRB3

Column: APJCP-19-2839.nxml--Unnamed_0
Genes (7): BAG6 C6orf47 CLIC1 GPANK1 MSH5 OCA2 PRB3
